Paper: PMC7844967
Source: Rummagene, which extracts columns of genes from supplementary tables. Genes are given as human symbols even where the study used another organism, and not in the table's order.

Column: 13048_2021_Article_771.nxml--Antibody
Caption: The specimens were fixed in **1**  Antibody informationCKCK7CK8/18VimentinP53CalretininCD34CD31D2–40ERGFli1PAX8S100SMAKi67
Genes (8): FLII PAX8 CD34 TP53 ERG PECAM1 KRT7 SMN1
